Paper: PMC11425234
Gene lists read by software from the paper's tables and supplementary files (Rummagene). Names were converted to human gene symbols, whatever the organism studied; row order is not kept.

Column: ADVS-11-2404326-s003.csv--Unnamed_0
Genes (1102): A4GNT, ABCA10, ABCD2, ACADSB, ACE, ACHE, ACKR1, ACKR3, ACOT11, ACSL4, ACSM1, ACVR1C, ADAM23, ADAMDEC1, ADAMTS10, ADAMTS15, ADAMTS16, ADAMTS4, ADAMTSL2, ADGRG1, ADGRG3, ADORA1, ADRA2A, ADRA2C, AEBP1, AIF1L, AJAP1, AKR1B1, AKR1B10, AKR1B15, ALDH1A3, ALDH6A1, ALKAL1, ALKAL2, ALOX15B, ALOX5AP, AMDHD1, AMPD1, ANGPT1, ANKRD1, ANKRD13B, ANKRD18A, ANKRD36B, ANKRD65, ANLN, ANOS1, ANTXR1, ANXA1, ANXA13, ANXA2, ANXA3, AP1M2, APCDD1, APLP1, APOBEC3B, APOBEC3C, APOD, APOF, APOL3, APOLD1, AQP1, AQP4, ARFGEF3, ARHGAP39, ARHGEF38, ARHGEF4, ARID5B, ARL14, ARL4C, ARMC9, ARNT2, ARPP21, ASCL1, ASPHD1, ASS1, ATF3, ATP10A, ATP1B3, AVPR1A, B3GALT5, B3GAT1, B3GNT3, B3GNT5, B4GALNT3, BACE2, BAIAP2L2, BATF, BCL11A, BCL11B, BCL2, BCL2A1, BDKRB1, BDKRB2, BEX2, BHLHE22, BHLHE41, BICC1, BICD1, BICDL1, BICDL2, BIRC5, BLVRA, BMP3, BNC1, BTG2, BUB1, C11orf96, C12orf75, C1QTNF5, C1orf198, C2CD4A, C2orf78, C6orf132, C7, CABYR, CACNA1H, CACNA2D1, CACNA2D3, CACNB1, CACNB3, CADM2, CALCRL, CAPG, CAPN6, CARMIL2, CBLN4, CCDC102B, CCDC146, CCDC196, CCDC38, CCDC74A, CCDC8, CCDC80, CCDC9B, CCL19, CCL2, CCL20, CCL21, CCL22, CCL28, CCN1, CCN2, CCN4, CCNB2, CCNE1, CCR4, CCR5, CCR6, CD109, CD2, CD200, CD248, CD300LF, CD34, CD3D, CD5, CD52, CD69, CD8B, CD93, CDC20, CDC45, CDC6, CDC7, CDCP1, CDH11, CDH13, CDH24, CDH6, CDHR2, CDK1, CDKN1A, CDKN2A, CDKN2B, CDR2L, CDS1, CENPK, CENPV, CEP55, CFAP157, CFAP221, CFAP65, CFAP90, CFTR, CH25H, CHI3L1, CHIT1, CHL1, CHRDL2, CHST4, CHST9, CIB2, CIDEC, CIROZ, CLCF1, CLDN10, CLDN11, CLDN4, CLEC11A, CLEC4G, CLEC4M, CLIC6, CLIP4, CLSPN, CLSTN2, CLUL1, CMYA5, CNKSR2, CNTNAP3B, COL10A1, COL15A1, COL16A1, COL1A1, COL1A2, COL25A1, COL28A1, COL3A1, COL4A1, COL4A2, COL4A3, COL4A4, COL5A1, COL5A3, COL8A2, COL9A2, COMMD3-BMI1, COMP, COX7A1, COXFA4L3, CPA3, CPEB3, CPNE7, CPT1C, CPXM1, CPXM2, CPZ, CRACD, CRACDL, CREB3L1, CREB5, CRIPTO3, CRISPLD2, CRMP1, CRTAC1, CRYM, CSDC2, CSF2RA, CSPG5, CTHRC1, CTNNA3, CTSE, CTSG, CTSK, CUBN, CWH43, CXCL1, CXCL10, CXCL11, CXCL3, CXCL5, CXCL6, CXCL8, CXCL9, CXCR3, CXCR4, CXXC4, CYGB, CYP1A1, CYP1A2, CYP26A1, CYP27B1, CYP2A13, CYP2C19, CYP3A43, CYS1, CYTIP, CYYR1, DACT1, DAGLA, DBN1, DBNDD1, DCDC2, DCLK1, DCLK2, DCLK3, DCN, DCSTAMP, DEGS2, DGKA, DGKB, DHRS2, DHRS9, DIPK2B, DIRAS2, DISP2, DKK2, DKK3, DLG3, DLGAP5, DMC1, DMKN, DNAAF1, DNAAF19, DNAJC6, DNM3, DOK6, DOK7, DPT, DPY19L2, DPYSL3, DRC11, DRD1, DTL, DTNA, DTX3, DUSP2, DUSP4, E2F1, EDA2R, EDIL3, EDN1, EFEMP1, EFEMP2, EFNA5, EGFLAM, EGR1, EGR2, EGR3, EHF, ELAPOR1, ELAPOR2, ELF3, ELOVL7, EMCN, EMP1, ENO2, ENPP5, ENTREP1, EPCAM, EPHA3, EPHA6, EPHB2, EPHX3, EPS8L1, EPSTI1, ERICH3, ERP27, ERVMER34-1, ESPNL, ESRP1, ESRRG, ETV4, EVA1B, EVC, EVC2, EXO1, F13A1, F2RL3, F3, FABP4, FABP5, FAM135B, FAM13C, FAM151A, FAM163B, FAM167A, FAM169A, FAM171A1, FAM171A2, FAM241B, FAM3B, FAM43B, FAM9B, FAP, FASN, FAT1, FBLIM1, FBLN2, FBLN5, FBN1, FBXO2, FCAMR, FCGR1A, FCGR2A, FCN2, FCRL5, FGF12, FGF13, FGF14, FGF21, FGF23, FGF7, FGFBP2, FGG, FGL1, FGR, FHIP1A, FHL2, FILIP1L, FJX1, FKBP10, FLNA, FLNC, FMN1, FMO1, FMO2, FNDC1, FNDC5, FNIP2, FOS, FOXC1, FOXL1, FOXN4, FOXP3, FOXQ1, FRZB, FSTL3, FUT3, FXYD2, FXYD7, FZD2, GABBR2, GABRE, GAL3ST4, GALK1, GALNT15, GALNT17, GASK1B, GATA2, GBGT1, GCK, GDF15, GDNF, GEM, GFI1, GFPT2, GGT6, GJA1, GJB3, GJB5, GJC1, GLDN, GLI2, GLIPR2, GLP2R, GLYATL3, GNA15, GNAZ, GNMT, GOLGA7B, GOLM1, GPBAR1, GPC3, GPC4, GPNMB, GPR158, GPR173, GPR176, GPR35, GPR88, GPRC5B, GPRIN1, GPRIN2, GPRIN3, GPSM1, GPX2, GPX8, GRAMD1B, GRAP2, GRHL2, GRID1, GRIK2, GRIN2D, GSN, GSTA2, GSTM3, GSTP1, H2AC11, H4C8, HAL, HAP1, HAPLN3, HAS2, HASPIN, HBEGF, HDAC11, HDGFL3, HELLS, HEPH, HES4, HEYL, HJURP, HKDC1, HMMR, HOMER1, HORMAD2, HS3ST1, HS3ST2, HSD17B11, HSD17B14, HSPA2, HSPB2, HSPB6, HSPB8, HTR7, ICOS, ID4, IER5L, IGDCC4, IGF1, IGFALS, IGFBP1, IGFBP2, IGFBP7, IGFBPL1, IGLL5, IGSF3, IL18, IL32, IL33R, IL34, IL4I1, IL7R, ILDR1, INAVA, INMT, INTS6L, IP6K3, IQGAP3, IRAG1, ISG15, ITGA2, ITGA3, ITGAX, ITGB4, ITGB6, ITGB8, ITGBL1, ITIH5, JAG1, JAG2, JCAD, JCHAIN, JPH1, JUN, JUNB, KANK4, KCNE4, KCNH3, KCNH7, KCNJ15, KCNJ16, KCNJ5, KCNK2, KCNN2, KCNN3, KCNN4, KCNQ4, KCTD12, KIAA1549L, KIF20A, KIRREL1, KL, KLF4, KLF5, KLHL29, KRT7, KRT80, LAMA1, LAMA2, LAMA3, LAMC2, LAMC3, LAMP5, LAYN, LBH, LCN2, LDB3, LDHC, LDOC1, LEF1, LEPR, LGALS3, LGI2, LGR6, LHX6, LIF, LMCD1, LMOD1, LMTK3, LMX1A, LOX, LOXL1, LOXL4, LPA, LPAR2, LPL, LRCH2, LRFN4, LRRC1, LRRC32, LRRC49, LRRC55, LTBP2, LUM, LXN, LYPD5, LYZ, MACC1, MACROH2A2, MAEL, MAFF, MAGED4, MAGED4B, MAMDC4, MANF, MAP1A, MAP1B, MAP9, MARCO, MB, MB21D2, MBNL3, MBOAT4, MCAM, MCM10, MCTP1, MDFI, MDK, MEGF10, MEI1, MELK, MEOX1, MEX3B, MFAP2, MFAP4, MFGE8, MFSD6L, MGP, MICAL1, MKI67, MKX, MLF1, MLIP, MMP19, MMP2, MMP23B, MMP7, MMP9, MMRN1, MOXD1, MPP3, MRAP2, MRAS, MROH7, MS4A1, MSC, MSI1, MST1R, MT1E, MTCL1, MTFR2, MTHFD1L, MTHFD2, MUC13, MXRA8, MYBL2, MYC, MYEF2, MYEOV, MYO3A, MYOF, MYOM1, MZB1, N4BP3, NALCN, NALF1, NAV3, NBEA, NCAM2, NCAN, NCAPG, NCAPH, NDST3, NECTIN4, NEK10, NELL2, NES, NETO2, NEURL3, NFASC, NLGN4Y, NLRP14, NME5, NNMT, NOTCH3, NOX4, NPHP1, NPIPB8, NPM2, NPNT, NPTX2, NR4A2, NR4A3, NRARP, NRGN, NRIP3, NRXN1, NRXN3, NT5E, NTM, NTS, NUP62CL, NWD2, NYAP1, OAT, OLFM2, OLFML2A, OLFML2B, OLR1, OPCML, OR51E1, OSBPL3, OSMR, OSR1, OTOA, OXTR, P4HA1, PABPC4L, PACSIN3, PADI2, PAPLN, PAPPA, PAPPA2, PAQR4, PAQR5, PBK, PCDH17, PCDHA3, PCDHB3, PCDHB4, PCDHB6, PCLO, PCNX2, PCSK2, PCYOX1L, PCYT1B, PDE11A, PDE1A, PDGFA, PDGFD, PDGFRA, PDLIM3, PDLIM4, PDPN, PDZK1IP1, PEBP4, PELI2, PFKP, PGGHG, PHF24, PHLDA1, PHLDA3, PIF1, PIP4P2, PIWIL4, PKHD1, PKMYT1, PLA2G2A, PLA2G7, PLAAT2, PLAT, PLAU, PLCB4, PLCXD3, PLEKHB1, PLK1, PLK3, PLP1, PLPP2, PLPP4, PLPPR4, PLVAP, PLXNB3, PMEPA1, PMP2, PNMA8A, PODN, PODXL, PON3, POU2AF3, PPM1E, PRDM1, PRDM16, PRICKLE1, PRND, PROB1, PROM1, PROM2, PRR16, PRSS16, PRTFDC1, PSD2, PTCHD4, PTGDS, PTGES, PTGFR, PTGS2, PTH2R, PTK7, PTPN14, PTPRR, PTTG1, PTX3, PYCARD, RAB25, RAB31, RAB33A, RAB34, RAB3B, RAB3C, RAP1GAP2, RARRES1, RASAL1, RASD1, RASEF, RASL11B, RASL12, RASSF3, RBMXL2, RBP7, RCAN2, RDH12, RELB, REM1, RERG, RET, RFPL1, RFTN2, RGCC, RGS1, RGS10, RGS16, RGS2, RGS4, RGSL1, RMI2, RNASE1, RNASE13, RNASE6, RND2, RNF112, RNF182, ROBO1, ROR2, RPL17-C18orf32, RRAD, RRM2, RSPH1, RSPO1, S100A11, S100A13, S100A6, SAA2, SACK1B, SAMD11, SAMD15, SCD5, SCIN, SCN2A, SCN3A, SCN3B, SCN4A, SCN7A, SCRN1, SCTR, SCUBE1, SEL1L3, SELENOM, SEMA3B, SEMA3E, SEMA3G, SEMA4A, SEMA6B, SEPTIN5, SERPINE2, SERTM1, SEZ6L2, SFN, SFRP4, SFRP5, SGIP1, SGPP2, SH3TC2, SHBG, SHISA3, SHISA9, SHISAL1, SHROOM4, SIK1, SIT1, SLAMF8, SLC12A1, SLC12A2, SLC16A10, SLC17A3, SLC1A3, SLC1A7, SLC22A10, SLC22A15, SLC22A17, SLC28A3, SLC2A3, SLC34A2, SLC35F2, SLC38A1, SLC44A3, SLC45A4, SLC51B, SLC52A3, SLC5A1, SLC6A2, SLC6A20, SLC6A6, SLC7A11, SLC9A5, SLCO1A2, SLCO3A1, SLCO4C1, SLFN13, SLITRK2, SLITRK3, SMIM10, SMIM10L2A, SMOC2, SMOX, SNAI1, SNAP25, SOCS2, SOD3, SORCS1, SOX17, SOX4, SOX9, SPA17, SPARCL1, SPATA21, SPHK1, SPIB, SPINT1, SPOCK3, SPP1, SPRED3, SPTBN5, SPTSSB, SRGN, SRPX2, SSC5D, SSPN, ST14, ST8SIA3, STC2, STK17B, STK32B, STMN2, STMN3, STON1, STXBP6, SULF1, SULT1C2, SULT1C4, SUSD2, SUSD5, SV2A, SVEP1, SYT13, TACSTD2, TAGLN, TASL, TAX1BP3, TBX1, TCEAL9, TEAD4, TEDC2, TENM3, TENM4, TERB2, TESC, TESPA1, TGFB2, TGFB3, THBD, THBS1, THBS2, THRSP, THSD7B, THY1, TIFAB, TIGD4, TIMP1, TIPE3, TLCD5, TLE6, TLR10, TM4SF1, TM4SF19, TMEM119, TMEM130, TMEM132A, TMEM150B, TMEM156, TMEM178B, TMEM200A, TMEM200C, TMEM217, TMEM35A, TMEM88, TMEM92, TMEM97, TMPRSS13, TMPRSS3, TMPRSS9, TMSB10, TMSB15B, TNFAIP2, TNFRSF10C, TNFRSF12A, TNFRSF21, TNFSF15, TNIK, TOP2A, TP53I3, TP63, TPM1, TPM4, TPPP3, TPSAB1, TPSB2, TRABD2A, TRABD2B, TRAT1, TREM2, TREML1, TRHDE, TRIM45, TRIM67, TRNP1, TRPC6, TRPM2, TSPAN13, TTC9, TTYH3, TUBA4A, TUBB2B, TUSC3, TXLNB, UBASH3A, UBE2C, UBE2Q2, UBE2T, UCHL1, UGT3A2, ULBP2, UNC13A, UNC5B, UPK1B, USH1C, USH2A, USP9Y, VANGL2, VASH2, VCAN, VDR, VEPH1, VIL1, VIM, VIPR2, VSIG2, VSTM2L, VTCN1, VWF, WDR86, WFDC2, WIPF3, WNK2, WNT10A, WNT10B, WNT11, WNT4, WNT7B, XCL1, YBX3, ZDHHC13, ZMAT3, ZNF215, ZNF439, ZNF454, ZNF541, ZNF681, ZNF738, ZNF827, ZWINT

Column: ADVS-11-2404326-s003.csv--symbol
Genes (1136): A4GNT, ABCA10, ABCD2, ACADSB, ACE, ACHE, ACKR1, ACKR3, ACOT11, ACSL4, ACSM1, ACVR1C, ADAM23, ADAMDEC1, ADAMTS1, ADAMTS10, ADAMTS15, ADAMTS16, ADAMTS4, ADAMTSL2, ADGRG1, ADGRG3, ADORA1, ADRA2A, ADRA2C, AEBP1, AIF1L, AJAP1, AKR1B1, AKR1B10, AKR1B15, ALDH1A3, ALDH6A1, ALKAL1, ALKAL2, ALOX15, ALOX15B, ALOX5AP, AMDHD1, AMPD1, ANGPT1, ANKRD1, ANKRD13B, ANKRD18A, ANKRD36B, ANKRD65, ANLN, ANOS1, ANTXR1, ANXA1, ANXA13, ANXA2, ANXA3, AP1M2, APCDD1, APLP1, APOBEC3B, APOBEC3C, APOD, APOF, APOL3, APOLD1, AQP1, AQP4, ARFGEF3, ARHGAP39, ARHGEF38, ARHGEF4, ARID5B, ARL14, ARL4C, ARMC9, ARNT2, ARPP21, ASCL1, ASPHD1, ASS1, ATF3, ATP10A, ATP1B3, AVPR1A, B3GALT5, B3GAT1, B3GNT3, B3GNT5, B4GALNT3, BACE2, BAIAP2L2, BATF, BCL11A, BCL11B, BCL2, BCL2A1, BDKRB1, BDKRB2, BEX2, BHLHE22, BHLHE41, BICC1, BICD1, BICDL1, BICDL2, BIRC5, BLVRA, BMP3, BNC1, BTG2, BUB1, C11orf96, C12orf75, C1QTNF5, C1orf198, C2CD4A, C2orf78, C6orf132, C7, CABYR, CACNA1H, CACNA2D1, CACNA2D3, CACNB1, CACNB3, CADM2, CALCRL, CAPG, CAPN6, CARMIL2, CBLN4, CCDC102B, CCDC146, CCDC196, CCDC38, CCDC74A, CCDC8, CCDC80, CCDC9B, CCL19, CCL2, CCL20, CCL21, CCL22, CCL28, CCN1, CCN2, CCN4, CCNB2, CCNE1, CCR4, CCR5, CCR6, CD109, CD2, CD200, CD248, CD300LF, CD34, CD3D, CD5, CD52, CD69, CD8B, CD93, CDC20, CDC45, CDC6, CDC7, CDCP1, CDH11, CDH13, CDH24, CDH6, CDHR2, CDK1, CDKN1A, CDKN2A, CDKN2B, CDR2L, CDS1, CEMIP, CENPK, CENPV, CEP55, CFAP157, CFAP221, CFAP65, CFAP90, CFTR, CH25H, CHI3L1, CHIT1, CHL1, CHRDL2, CHST4, CHST9, CIB2, CIDEC, CIROZ, CLCF1, CLDN10, CLDN11, CLDN4, CLEC11A, CLEC4G, CLEC4M, CLIC6, CLIP4, CLSPN, CLSTN2, CLUL1, CMYA5, CNKSR2, CNTNAP3B, COL10A1, COL15A1, COL16A1, COL1A1, COL1A2, COL25A1, COL28A1, COL3A1, COL4A1, COL4A2, COL4A3, COL4A4, COL5A1, COL5A3, COL8A2, COL9A2, COMMD3-BMI1, COMP, COX7A1, COXFA4L3, CPA3, CPEB3, CPNE7, CPT1C, CPXM1, CPXM2, CPZ, CRACD, CRACDL, CREB3L1, CREB5, CRIPTO3, CRISPLD2, CRMP1, CRTAC1, CRYM, CSDC2, CSF2RA, CSPG5, CTHRC1, CTNNA3, CTSE, CTSG, CTSK, CUBN, CWH43, CXCL1, CXCL10, CXCL11, CXCL3, CXCL5, CXCL6, CXCL8, CXCL9, CXCR3, CXCR4, CXXC4, CYGB, CYP1A1, CYP1A2, CYP26A1, CYP27B1, CYP2A13, CYP2C19, CYP3A43, CYS1, CYTIP, CYYR1, DACT1, DAGLA, DBN1, DBNDD1, DCDC2, DCLK1, DCLK2, DCLK3, DCN, DCSTAMP, DEGS2, DGKA, DGKB, DHRS2, DHRS9, DIPK2B, DIRAS2, DISP2, DKK2, DKK3, DLG3, DLGAP1, DLGAP5, DMC1, DMKN, DNAAF1, DNAAF19, DNAH5, DNAJC6, DNM3, DOK6, DOK7, DPT, DPY19L2, DPYSL3, DRC11, DRD1, DTL, DTNA, DTX3, DUSP2, DUSP4, E2F1, EDA2R, EDIL3, EDN1, EFEMP1, EFEMP2, EFNA5, EGFLAM, EGLN3, EGR1, EGR2, EGR3, EHF, ELAPOR1, ELAPOR2, ELF3, ELOVL7, EMCN, EMP1, ENO2, ENPP5, ENTREP1, EPCAM, EPHA3, EPHA6, EPHB2, EPHX3, EPS8L1, EPSTI1, ERFE, ERICH3, ERP27, ERVMER34-1, ESPNL, ESRP1, ESRRG, ETV4, EVA1B, EVC, EVC2, EXO1, F13A1, F2RL3, F3, FABP4, FABP5, FAM135B, FAM13C, FAM151A, FAM163B, FAM167A, FAM169A, FAM171A1, FAM171A2, FAM227A, FAM241B, FAM3B, FAM43B, FAM9B, FAP, FASN, FAT1, FBLIM1, FBLN2, FBLN5, FBN1, FBXO2, FCAMR, FCGR1A, FCGR2A, FCN2, FCRL5, FGF12, FGF13, FGF14, FGF21, FGF23, FGF7, FGFBP2, FGG, FGL1, FGR, FHIP1A, FHL2, FILIP1L, FJX1, FKBP10, FLNA, FLNC, FMN1, FMO1, FMO2, FNDC1, FNDC5, FNIP2, FOS, FOXC1, FOXL1, FOXN4, FOXP3, FOXQ1, FRMD7, FRZB, FSTL3, FUT3, FXYD2, FXYD7, FZD2, GABBR2, GABRE, GABRP, GAL3ST4, GALK1, GALNT15, GALNT17, GASK1B, GATA2, GBGT1, GCK, GDF15, GDNF, GEM, GFI1, GFPT2, GGT6, GJA1, GJB3, GJB5, GJC1, GLDN, GLI2, GLIPR2, GLP2R, GLYATL3, GNA15, GNAZ, GNMT, GOLGA7B, GOLM1, GPBAR1, GPC3, GPC4, GPNMB, GPR158, GPR173, GPR176, GPR35, GPR88, GPRC5B, GPRIN1, GPRIN2, GPRIN3, GPSM1, GPX2, GPX8, GRAMD1B, GRAP2, GRHL2, GRID1, GRIK2, GRIN2D, GSN, GSTA2, GSTM3, GSTP1, GULP1, H2AC11, H4C8, HAL, HAP1, HAPLN3, HAS2, HASPIN, HBEGF, HDAC11, HDGFL3, HELLS, HEPH, HES4, HEYL, HJURP, HKDC1, HMMR, HOMER1, HORMAD2, HS3ST1, HS3ST2, HSD17B11, HSD17B14, HSPA2, HSPB2, HSPB6, HSPB8, HTR7, ICOS, ID4, IER5L, IGDCC4, IGF1, IGFALS, IGFBP1, IGFBP2, IGFBP7, IGFBPL1, IGLL5, IGSF3, IL18, IL20RA, IL32, IL33R, IL34, IL4I1, IL7R, ILDR1, INAVA, INMT, INTS6L, IP6K3, IQGAP3, IRAG1, ISG15, ITGA2, ITGA3, ITGAX, ITGB4, ITGB6, ITGB8, ITGBL1, ITIH5, ITLN1, JAG1, JAG2, JCAD, JCHAIN, JPH1, JUN, JUNB, KANK4, KCNE4, KCNH3, KCNH7, KCNJ15, KCNJ16, KCNJ5, KCNK2, KCNN2, KCNN3, KCNN4, KCNQ4, KCTD12, KIAA1549L, KIF20A, KIRREL1, KL, KLF4, KLF5, KLHL29, KRT7, KRT80, LAMA1, LAMA2, LAMA3, LAMC2, LAMC3, LAMP5, LAYN, LBH, LCN2, LDB3, LDHC, LDOC1, LEF1, LEPR, LGALS3, LGI2, LGR6, LHX6, LIF, LMCD1, LMOD1, LMTK3, LMX1A, LOX, LOXL1, LOXL4, LPA, LPAR2, LPL, LRCH2, LRFN4, LRRC1, LRRC15, LRRC32, LRRC49, LRRC55, LTBP2, LUM, LXN, LYPD5, LYZ, MACC1, MACROH2A2, MAEL, MAFF, MAGED4, MAGED4B, MAMDC4, MANF, MAP1A, MAP1B, MAP9, MARCO, MB, MB21D2, MBNL3, MBOAT4, MCAM, MCM10, MCTP1, MDFI, MDK, MEGF10, MEI1, MELK, MEOX1, MEX3B, MFAP2, MFAP4, MFGE8, MFSD6L, MGP, MICAL1, MKI67, MKX, MLF1, MLIP, MMP19, MMP2, MMP23B, MMP7, MMP9, MMRN1, MOXD1, MPP3, MRAP2, MRAS, MROH2A, MROH7, MS4A1, MSC, MSI1, MST1R, MT1E, MTCL1, MTFR2, MTHFD1L, MTHFD2, MUC13, MXRA8, MYBL2, MYC, MYEF2, MYEOV, MYO3A, MYO7B, MYOF, MYOM1, MZB1, N4BP3, NALCN, NALF1, NAV3, NBEA, NCAM2, NCAN, NCAPG, NCAPH, NDST3, NECTIN4, NEK10, NELL2, NES, NETO2, NEURL3, NFASC, NLGN4Y, NLRP14, NLRP6, NME5, NMNAT2, NNMT, NOTCH3, NOX4, NPHP1, NPIPB8, NPM2, NPNT, NPTX2, NR4A1, NR4A2, NR4A3, NRARP, NRGN, NRIP3, NRXN1, NRXN3, NT5E, NTM, NTS, NUP62CL, NWD2, NYAP1, OAT, OLFM2, OLFML2A, OLFML2B, OLR1, OPCML, OR51E1, OSBPL3, OSMR, OSR1, OTOA, OXTR, P4HA1, PABPC4L, PACSIN3, PADI2, PAPLN, PAPPA, PAPPA2, PAQR4, PAQR5, PBK, PCDH17, PCDHA3, PCDHB3, PCDHB4, PCDHB6, PCLO, PCNX2, PCSK2, PCYOX1L, PCYT1B, PDE11A, PDE1A, PDGFA, PDGFD, PDGFRA, PDLIM3, PDLIM4, PDPN, PDZK1IP1, PEBP4, PEG10, PELI2, PFKP, PGGHG, PHF24, PHLDA1, PHLDA3, PIF1, PIP4P2, PIWIL4, PKHD1, PKMYT1, PLA2G2A, PLA2G7, PLAAT2, PLAT, PLAU, PLCB4, PLCXD3, PLEKHB1, PLK1, PLK3, PLP1, PLPP2, PLPP4, PLPPR4, PLVAP, PLXNB3, PMEPA1, PMP2, PNMA8A, PODN, PODXL, PON3, POU2AF3, PPM1E, PRDM1, PRDM16, PRICKLE1, PRND, PROB1, PROM1, PROM2, PRR16, PRSS16, PRTFDC1, PSD2, PTCHD4, PTGDS, PTGES, PTGFR, PTGS2, PTH2R, PTK7, PTPN14, PTPRR, PTTG1, PTX3, PYCARD, RAB25, RAB31, RAB33A, RAB34, RAB3B, RAB3C, RAP1GAP2, RARRES1, RASAL1, RASD1, RASEF, RASL11B, RASL12, RASSF3, RBMXL2, RBP7, RCAN2, RDH12, RELB, REM1, RERG, RET, RFPL1, RFTN2, RGCC, RGS1, RGS10, RGS16, RGS2, RGS4, RGSL1, RMI2, RNASE1, RNASE13, RNASE6, RND2, RNF112, RNF182, ROBO1, ROR2, RPL17-C18orf32, RRAD, RRM2, RSPH1, RSPO1, S100A11, S100A13, S100A6, SAA2, SACK1B, SAMD11, SAMD15, SCD5, SCIN, SCN2A, SCN3A, SCN3B, SCN4A, SCN7A, SCRN1, SCTR, SCUBE1, SEL1L3, SELENOM, SEMA3A, SEMA3B, SEMA3E, SEMA3G, SEMA4A, SEMA6B, SEPTIN5, SERHL2, SERPINA12, SERPINE2, SERTM1, SEZ6L2, SFN, SFRP4, SFRP5, SGIP1, SGPP2, SH3TC2, SHBG, SHISA3, SHISA9, SHISAL1, SHROOM4, SIK1, SIT1, SLAMF8, SLC12A1, SLC12A2, SLC16A10, SLC17A3, SLC1A3, SLC1A7, SLC22A10, SLC22A15, SLC22A17, SLC28A3, SLC2A3, SLC34A2, SLC35F2, SLC38A1, SLC44A3, SLC45A4, SLC51B, SLC52A3, SLC5A1, SLC6A2, SLC6A20, SLC6A6, SLC7A11, SLC9A5, SLCO1A2, SLCO2A1, SLCO3A1, SLCO4C1, SLFN13, SLITRK2, SLITRK3, SMIM10, SMIM10L2A, SMOC2, SMOX, SNAI1, SNAP25, SOCS2, SOCS3, SOD3, SORCS1, SOX17, SOX4, SOX9, SPA17, SPARCL1, SPATA21, SPHK1, SPIB, SPINT1, SPOCK3, SPP1, SPRED3, SPTBN5, SPTSSB, SRGN, SRPX2, SSC5D, SSPN, ST14, ST8SIA3, STC1, STC2, STK17B, STK32B, STK33, STMN2, STMN3, STON1, STXBP6, SULF1, SULT1C2, SULT1C4, SUSD2, SUSD5, SV2A, SVEP1, SYT13, TACSTD2, TAGLN, TASL, TAX1BP3, TBX1, TCEAL9, TEAD4, TEDC2, TENM3, TENM4, TERB2, TESC, TESPA1, TGFB2, TGFB3, THBD, THBS1, THBS2, THRSP, THSD7B, THY1, TIFAB, TIGD4, TIMP1, TIPE3, TLCD5, TLE6, TLR10, TM4SF1, TM4SF19, TMEM119, TMEM125, TMEM130, TMEM132A, TMEM150B, TMEM156, TMEM178B, TMEM200A, TMEM200C, TMEM217, TMEM252, TMEM35A, TMEM88, TMEM92, TMEM97, TMPRSS13, TMPRSS3, TMPRSS9, TMSB10, TMSB15B, TNFAIP2, TNFRSF10C, TNFRSF12A, TNFRSF21, TNFSF15, TNIK, TOP2A, TP53I3, TP63, TPM1, TPM4, TPPP3, TPSAB1, TPSB2, TPSG1, TRABD2A, TRABD2B, TRAT1, TREM2, TREML1, TRHDE, TRIM45, TRIM67, TRNP1, TRPC6, TRPM2, TSPAN13, TSPAN2, TSPAN5, TTC9, TTYH3, TUBA4A, TUBB2B, TUSC3, TXLNB, UBASH3A, UBE2C, UBE2Q2, UBE2T, UCHL1, UGT3A2, ULBP2, UNC13A, UNC5B, UPK1B, USH1C, USH2A, USP9Y, VANGL2, VASH2, VCAN, VDR, VEPH1, VIL1, VIM, VIPR2, VSIG2, VSTM2L, VTCN1, VWA2, VWF, WDR86, WFDC2, WIPF3, WNK2, WNT10A, WNT10B, WNT11, WNT4, WNT7B, XCL1, YBX3, ZDHHC13, ZMAT3, ZNF215, ZNF439, ZNF454, ZNF541, ZNF681, ZNF738, ZNF827, ZPLD1, ZWINT

Column: ADVS-11-2404326-s004.csv--ensembl; ADVS-11-2404326-s004.csv--symbols
Genes (54): AKR1B10, CAPG, CCL20, CCR5, CD109, CDKN1A, CIDEC, COL16A1, COL1A1, COL1A2, COL3A1, COL5A1, CXCL10, CXCL11, CXCL9, DHRS9, DTNA, EDA2R, EPHA3, FABP4, FAP, FAT1, FBLN5, FCGR1A, FNDC1, FSTL3, GPNMB, HTR7, IGFBP7, IGSF3, ITGAX, ITGBL1, JUN, KLHL29, LAMC3, LIF, LPL, LTBP2, LUM, MACROH2A2, MMP19, MMP9, MRAS, NALCN, PDGFA, PLA2G7, SOX4, TAX1BP3, TCEAL9, THBS2, THY1, TREM2, TTC9, ZMAT3
